Source: Rummagene, which extracts columns of genes from supplementary tables. Genes are given as human symbols even where the study used another organism, and not in the table's order.

Genes (533): UIMC1 SIGLEC1 PGAP1 PDE4DIP PRKG1 LTBP1 DYNC2LI1 PLCE1 PFN2 IFIH1 CHUK ARHGEF6 SLC6A12 PTPN13 MSRB3 STAG2 COBL DLC1 HS6ST2 DUSP6 DBI SGPL1 NUP98 MAP1LC3A GNA12 GCC1 SASH1 BDH2 NFATC2 WFS1 FMNL2 ROBO2 SEZ6 KTN1 MARCHF3 ATP11C CDH9 NUPR1 RAB9A ADAMTS2 TSPAN7 MSH2 BLTP2 PPM1D TRIM8 GRIK1 C1orf50 HMBOX1 ZNF138 ARMC3 RELA SETD2 DTNA SPCS1 TIMM17B BACE2 ASXL2 LPIN1 NRSN2 NIPAL2 TRIM9 KHDRBS1 MINK1 SGK1 RNF130 GARNL3 TRIM47 ITGB1 CEP83 DNAJC19 SWAP70 HVCN1 OLFM3 CD99 PGCKA1 QDPR STAG1 TRPC1 LTBP2 SLC39A11 CINP ADGRA1 KRCC1 TMSB4X ARHGAP35 GSTA4 SLC6A9 FNDC3B SMC1A ZNF706 PLXDC2 SRRT NEDD4 SMOX SEPHS1 ABCC4 SPG21 CFAP221 BMPR1A CYB561A3 ILK DOCK6 RPL15 ZDHHC23 ZBTB40 FOXN3 BDNF MARCHF8 FKBP3 ARHGAP42 NIT1 DTX1 RAB32 ODF2L C18orf32 PPIP5K2 C2CD5 PIK3R5 AP4B1 SUB1 MICOS13 ITGA11 AGBL1 EIF3K RDH10 PLEKHF1 SMIM10L2B NDUFA5 C5orf22 ACTR6 SETD1A PDCD6 LRIG3 SGCE PRKX CEP104 METTL16 USP47 TGFBI GALNT10 AGPAT1 CMTM3 DDX25 WDR81 LRP2BP TOP1MT HCFC1 HDIP1 CRTAP CCDC160 NAV3 SKP1 SEMA4G ADAM12 RUSF1 MLIP SCAMP2 RASSF8 GPR3 HBP1 RPGRIP1L SSC5D GIGYF2 MAP7D3 PML TM7SF2 DZANK1 IAH1 AKAP19 SPIRE1 SOAT1 SPRYD7 NFIA SYNC LYRM7 DRAM1 PIRT BCL2L11 TRIP10 EGR3 TLN1 PAAF1 ENAH VEZF1 RANBP1 TMED5 RAB29 RHOQ GRIK2 ZFHX3 BBOF1 ZNF169 PLEC PARD3B ERLEC1 S100A4 HIGD1B NINJ1 HACE1 TAF1D SALL2 CTDSP2 GSPT1 HNRNPF CD151 SUN2 LRTM2 ARSG A2ML1 CHST14 DLEC1 MTF1 VGLL4 TASP1 SEPTIN8 PNRC1 GARIN5A ST3GAL3 EGLN1 UHRF1 PRCP TRIM13 VEZT KCNJ10 CENPO PELI2 SLC25A26 ANKHD1-EIF4EBP3 ZSCAN2 PDE5A STAT3 TRIM5 PBX3 LPP CDK18 FKTN PPP4R3A PPP1CC RNF216 STXBP6 MITF ELK3 PPEF1 PHYHD1 BEX2 WWTR1 GPS2 KEAP1 MT2A GPHN PAK4 G3BP1 PXDC1 NCKAP5L FANCC C5orf34 FHIP1B VAT1 ZNRD2 GTPBP10 SMIM10L2A VIM FBXL7 ORC3 ITFG1 DRG1 CLDN15 CXCR4 EMC1 DENND11 PTTG1IP TBL1X ACADSB SEC22A PLPPR4 STXBP5L TGFBR2 GSS NDUFA10 CHST3 SLC25A40 SYTL4 RAPGEF1 MATCAP1 ZFP36L2 DNAJC1 PRMT8 MEIS3 SLC25A16 CHPT1 NIPSNAP1 CPM BRWD1 MTCL2 ABTB2 ZNF609 BEX4 AIG1 PLCG1 CNKSR3 POLDIP3 ARK2C PLXNB1 SIPA1 ANLN RNF170 ADCYAP1 VRK1 PLIN3 ITPKB DLG5 ITGA10 MSR1 CES4A SLC22A23 BMP2K FBXO2 SH3PXD2B ICA1 TGFB1 NUBP1 TMEM223 SLC25A18 APLNR KLF7 AEBP1 RAF1 TUBG2 TDRKH CMSS1 DPY19L2 TAPT1 RBM17 MYOF UBE2V2 ECE1 EGR4 ENDOV ELF1 MTMR3 PSPC1 CHI3L2 CCDC69 IMMP2L ETV4 IQCK TBC1D9B VAV3 JADE3 HSPB7 TNS1 CPQ GPALPP1 UNC5B KANK2 FBXO8 STARD7 PLXNC1 LIX1L FYN GDAP1 POLR2K FAM181B KCNE4 UBAP1 LRATD2 FAT1 PDHX DENND2A AMN1 LARP7 GRTP1 CAPN2 CAPRIN2 TFIP11 ZNF438 RCC2 NCOA1 TAF8 LRRC40 ARF5 ANXA5 MLEC BBS9 MAP3K13 ZNF652 GOLT1B TRIM56 SPP1 SAP30L RUFY1 NWD1 SPATA2L GJA1 INTS12 PPDPF CAB39L SNX7 SLC38A2 TMEM184B SMAD4 ZHX3 MAN2B1 PRKD3 VGF ADAM11 CHD4 ZSCAN21 ZNRF2 OCIAD1 NDE1 CD44 SRSF4 TAB2 TATDN3 NDUFV1 ZNFX1 NFKB1 ZRANB3 DHRS11 MTMR10 CRB2 GFAP ZFX CERS4 PRR13 ARL6IP6 DMXL2 LSM5 FREM2 PSMB2 HSPA2 PMS1 NFKBIA TMX1 TM2D1 PLEKHM1 PREX1 DNAJC24 RAB13 KIF1B EMC4 CSRP1 ST6GALNAC3 TAMALIN CACNA2D1 COLGALT1 DDHD1 ZNF592 CHLSN ZNF143 KCNF1 ANGPT2 NDUFB5 ARV1 MAML2 DUSP16 LIAS NHP2 LRRC8B ASXL1 CHP1 CSTF3 POLA1 EID2B YES1 SAMD14 LIN7B TIMELESS GPC4 UNC119B MRPS25 COX18 RANBP3L GABPB1 ST6GAL2 PLOD2 RUFY2 WDR6 FAM174A LDLRAD3 XRN2 TARBP1 KLF3 EP300 CRK IFT25 CCL2 CTR9 SEC14L1 BRD10 LSM4 TBC1D5 DSE POGK RFFL RHBDF1 RALBP1 TNFRSF12A IRAK2 CNOT6 NEK10 DEK ZNF529 ZNF540 MICU3 SSBP1 PTPN21 ZNF789 CTCF CLN8 ANKRD45 PLPP1 COPS7A CIC RNFT2 ARAP1 RELL1 CREBBP SFT2D2 CREBL2 ANGPT1 TCEAL4 CHCHD7 TK2 BARD1 LRRC7 AEN ACTR10 PHEX KIF13B PFDN2 MID1IP1
Column: NIHMS1877580-supplement-2.xlsx-ECqqBS6_ODvsECqqBS0_OD-Unnamed_0
Caption: vascular function, cancers, and components of the extracellular matrix (full results are reported in **Table S2**)

Genes (88): ADGRG1 DSE RAB13 EGR4 PDHX SEC14L1 BACE2 PRKCI PGCKA1 FMO2 SH3PXD2B AP1S1 GFAP HIGD1B TCF3 ADCYAP1 PPP1CC RAB3IL1 TGFBR2 MEIS3 DBI TCERG1 WWTR1 ISYNA1 HMBOX1 TRIM13 ANGPT2 IAH1 TRAPPC6A MT2A LPP NRSN2 UBLCP1 BMP2K SMYD5 STAG1 TASP1 VGLL4 SRRT SPP1 BDNF RASSF8 CALD1 MICU3 DHRS11 LDLRAD3 YES1 LAMC1 GNG4 TCEAL4 MAML2 HSPB7 MAP3K12 ZNF706 RAF1 ME3 RRAD DUSP16 LRTM2 A4GALT UIMC1 CLIP2 TAMALIN RPL15 SMIM17 ARSG SLC39A11 CNKSR3 NYNRIN ITGB1 SYNC EGR3 C18orf32 FBXL7 STAG2 NFATC4 IMMP2L TBL1X TRIM5 PRKD3 SKP1 CLDN15 INTS12 AKR1C2 YPEL4 TGFB1 CMSS1 ZNF609
Column: NIHMS1877580-supplement-2.xlsx-ECqqBS6_EndovsECqqBS0_Endo-Unnamed_0
Caption: vascular function, cancers, and components of the extracellular matrix (full results are reported in **Table S2**)

Genes (666): DNAJC19 CLEC5A SH2D5 SMIM10L2B GABPB1 PLEKHM1 KANK2 RNF216 FBXO8 NAV3 SIDT1 SGCE RNF170 CCL2 HS6ST2 SLC38A2 DDHD1 ENAH LCA5 SYNM EZR CXXC1 GOLT1B ACADSB NFIA DCAF16 TAMALIN POLR2K NDUFV1 ANGPT1 ERLEC1 GJA1 CNOT6 PGAP6 FYN GNG4 NIBAN2 ZNF395 CALD1 TRIM9 ITGA10 VAT1 VSTM4 MTSS2 ME3 IRAK2 TRIM56 MAN2B1 ADCYAP1 MRPS9 EGF ARSG TDRKH ZDHHC23 SETD2 N4BP1 SPECC1L IFT140 MPV17 MID1IP1 DZANK1 NDUFA10 LIAS MFHAS1 MICALL1 CHPT1 TAF8 GPR3 ZNF138 PLCE1 TBC1D5 DNAJC18 NEDD4 PPIH ADAM12 SUPT6H TBL1X CSRP1 NCOA1 SLC6A9 TMED5 PLXNC1 DNAJC24 GPR108 PRELP AP4B1 CLIP2 ADAT2 WWC3 UNC119B ZBTB40 JADE3 DENND11 KRCC1 CD151 ZFX IMMP2L HACE1 ROBO2 ACTR6 DRG1 PLPPR5 VEZT PCSK1 DLC1 RPGRIP1L LRIG3 POLA1 TFIP11 EMD CHLSN HPRT1 ZNF706 COPS7A RABGEF1 MSH2 KHDRBS1 AMN1 KRABD5 CIC PHF19 TMEM184B CRKL PRKG1 NUP98 CFAP263 SLC25A40 HSPA2 FANCC ZHX3 BARD1 MTMR3 TK2 CERS4 ABCC4 ORC6 B3GALNT1 TRPC1 HVCN1 CSK ANGPT2 CHCHD6 C2CD5 VMA21 NCR3LG1 PADI2 CPQ ZNF839 KCNE4 NUDT21 TSPAN7 TOP1MT BMP2K ZNF652 NDUFA5 TFDP2 LRP2BP RANBP1 DBI SWAP70 LSM5 FAM89A MICOS13 IFT25 SLC25A30 SVOP RNFT2 DENND2A BPHL SALL2 NDUFB5 ST6GAL2 ADAM11 NFS1 ZNF789 PLPPR4 ITPKB STAT3 GYPC PRKCI BEX2 ATR TGFB1 ARHGEF10L SP1 PELI2 DDX23 RAB9A ZNF592 LPIN1 LARP7 IFIH1 PURA LIN7B RDH10 HECTD2 GNG12 FBXO16 TMSB4X ARHGEF6 PIM2 CMSS1 VAV3 NIPAL2 UNC79 MAP3K13 ORC3 ANLN SASH1 ZNF667 C5orf22 NIT1 SSC5D GDAP1 KIF1B CASP6 TCF7L1 PTPN13 RAB13 CHP1 PFKFB3 CMTM4 TMX1 RELA DYNLT3 DMXL2 DUSP4 CHI3L2 TGFBR2 MTMR10 CARD6 SKI CCDC69 COX18 GARIN5A VIM COG1 KCNF1 FOXRED1 ITGB5 SSBP1 TAF1D TRIM5 ZNF215 WSCD1 MEIS3 DTNA BBS9 HIGD1B NPNT FKBP3 MAP7D3 RESF1 LIX1L EGR4 TBC1D1 TCERG1 RASSF8 ICA1L PRKX CD58 TSR2 NEU3 PLCG1 GPHN SPCS1 USP47 GRIK2 CXCR4 WBP1L TCEAL4 MITF GCNT4 OLFM3 GNA12 APLNR HMBOX1 SLC25A26 KIF9 IAH1 ZBBX LAMC1 CES4A IQGAP3 MLIP ABCA5 CGNL1 PLXDC2 KCNJ10 MAPKAPK2 SPON2 PRR13 VWC2 ITGB1 PARD3B LRTM2 GPAT4 SLC39A11 BCL9L TNIP1 PLPP1 YES1 PREX1 ELF1 CACNA2D1 CENPB RAPGEF1 MXI1 KLF7 AGBL1 SLC44A5 CSTF3 NDE1 MRPS25 UHRF1 PLEC PFDN2 PRKD3 ASXL1 WEE1 SUB1 FOXN3 SAP30L PLEKHA4 PNRC1 CNOT12 UNC13C ETV4 ZNRD2 TM7SF2 CDH9 HDAC9 C18orf32 XRN2 CHD4 CENPO NUDT2 DUSP6 CYP4X1 DCAF12 IPO8 TUBG2 CAPRIN2 RUFY2 TAB2 KMO RAF1 EMC4 CFAP221 PPM1D DNAJC1 BACE2 ASXL2 ANO6 COL5A3 MICU3 ALKBH6 VGF KIF13B GPS2 ELK3 SPG21 RCC2 ABTB2 PPP1CC PNPLA6 SORCS3 SYNC ZNRF2 QDPR EP300 PMS1 SNX7 MYOF PIK3R5 CHCHD7 STAG1 SEPTIN8 AEBP1 CHUK CTR9 ARHGAP42 KEAP1 ALDH5A1 BDNF XKR8 SYTL4 ADGRG1 WWTR1 AP1S1 SLX4 WDR54 CDK18 NIPSNAP1 PBX3 PGCKA1 NWD1 N4BP2L1 CYB561A3 CMTM3 ARF5 SRRT GPALPP1 MTCL2 PPDPF ODF2L ZNF621 ZSCAN2 C5orf34 BAZ1B MAP1LC3A CCDC149 C1orf50 SMAD4 DHX32 SGPL1 ARK2C FREM2 MT2A SMIM10L2A BEX4 SDHAF4 NRSN1 MSR1 C17orf58 NHP2 PRCP TM2D1 TMEM223 LRATD2 CRK RGMA DEK A2ML1 FKTN GCC1 UBTD2 STAG2 PLIN3 TIMM17B LYRM7 TBC1D9 ZNF438 ANKRD45 DDX25 MAPK7 ZNF529 FBXL7 DLEC1 GPER1 CCDC160 GIGYF2 CEP41 PPEF1 MINK1 MED12 ZRANB3 BRWD1 BCL2L11 SLC7A8 RANBP3L VRK1 ARSL DHRS11 STXBP6 ACTR10 IQCK PPP4R3A ZNF609 CAB39L NFKB1 DRAM1 WDR81 SMOX ZNF169 DUSP28 GSTA4 LPP ATP11C RHBDF1 CD99 PSPC1 LTBP2 MSRB3 NUPR1 PRMT8 SAMD4A FYCO1 SLC20A1 TMEM14B PPP1R2 MARCHF8 PTTG1IP SMC1A ZNF618 CD44 SPIRE1 PPIP5K2 GEM UIMC1 ZWILCH RAB29 SIGLEC1 FAM174A IGFBP5 CREBL2 HAP1 RBM17 GSS DENND2B LRRC8B BDH1 GARNL3 VEZF1 DOCK6 SEMA4G SPRED3 SERTAD1 SCAMP2 BMPR1A MECR ANKS1B GRTP1 SLC6A12 PTPN21 LRRC7 DTX1 TLR5 DSE PLXNB1 ADCY8 TRIM45 RUSF1 SPP1 RUFY1 SH3PXD2B DDIT4L SMTN DYNC2LI1 TATDN3 TRIM13 ZNF143 PGAP1 FARSB SAMD14 PLXNB2 NYNRIN TLN1 SKP1 ASPHD1 MAML2 TRIM47 DAXX FMNL2 DPY19L2 SEC14L1 FNDC3B ENDOV EGLN1 SRSF4 PATL1 BRD10 ADAMTS2 EML6 LETMD1 FBXO2 CEP104 ZBTB7B GRIK1 CAPN2 G3BP1 LRRC40 GFAP SUN2 FAT1 RALBP1 PAAF1 MARCHF3 STXBP5L RRAD PLIN4 LYRM1 CASC3 GSPT1 TMEM67 R3HDM2 SMYD5 ZFHX3 ABCC12 SHKBP1 PFN2 KLHDC9 SPATA2L MARCHF4 ADGRA1 DUSP16 ZCCHC14 ZNF217 ZNF317 FHIP1B LRRC73 BBOF1 ADRA1A RNF130 RFFL MAPRE1 ZCCHC12 GALNT11 SMIM17 ST6GALNAC3 AKR1C2 POGK COBL ARMC3 GAS1 ZC3H18 AZIN2 MAPK4 CRB2 UBAP1 SLC25A16 AKAP19 HBP1 TGFBI NRSN2 INTS12 ARV1 UBE2V2 AIG1 COL27A1 GTPBP10 MAP2K3 ITGA5 ZFP36L2 NEK10 METTL16 SEC22A CRTAP PDHX SGK1 OCIAD1 RPL15 SLC22A23 CPM GPC4 ZNF540 WFS1 GYG2 PGF TASP1 PIRT ZNF334 TRANK1 NUBP1 AGPAT1 S100A4 TBP ARAP1 EGR3 TRAPPC2L PDE5A ZNFX1 EID2B SCOC ZNF853 ARL6IP6
Column: NIHMS1877580-supplement-2.xlsx-ECqqBS6_ExctNvsECqqBS0_ExctN-Unnamed_0
Caption: vascular function, cancers, and components of the extracellular matrix (full results are reported in **Table S2**)

Genes (850): GRIK2 PLXNC1 GPRASP1 ME3 KHDRBS1 C5orf22 DHX32 DLEC1 FKBP3 CBX5 SGPL1 NIPSNAP1 TFEB PDCD6 CRKL RGMA CLDN15 TAB2 ZNRF2 BAZ1B CACNA2D1 FBXL7 ABCA5 AK4 MFHAS1 BBS9 TAMALIN PFDN2 ARHGEF40 TGFBR2 ELF1 RAB32 COL5A3 EMC1 ST6GAL2 R3HDM2 GPC4 ZNF169 TM2D1 ZNF69 ADGRG1 GOLT1B ZNF621 TAF8 NAP1L5 TMEM67 N4BP2L1 EP300 CDK18 NUBP1 GAS1 SEMA4G PLIN4 HPRT1 CLIP2 NPNT TGFBI DCAF16 RNF40 PRR13 ITGA5 ENAH SLC25A16 KIF1B SMOX ISYNA1 DDHD1 UBTD2 CERS4 MRPS9 SAMD14 UHRF1 TRANK1 SKP1 GALNT10 FAM181B CPM FARSB ZNF334 AKR1C2 TBP CIC UBAP1 LRIG3 FREM2 COLGALT1 FURIN MINK1 KRCC1 CMTM4 NRSN1 PACSIN2 ZBTB34 SH3PXD2B CTR9 GPS2 ANXA5 VMA21 ST3GAL3 MSRB3 IFIH1 POLR2K RAB3IL1 ARF5 CSF1 EGR3 TLR5 PLEKHA4 ANGPT1 SGCE TREM2 WDR1 CHCHD7 TRIM47 ZSCAN21 GCNT4 SLC20A1 TMEM107 NFIA CACFD1 EMILIN1 COL27A1 FYCO1 BCL2L11 RAB40A MAPRE1 DBI TRAPPC6A SPRYD7 CCL2 CD58 BLTP2 PGAP1 BMPR1A PLCB3 IQCK IQGAP3 TRPC1 PPP1CC CEP104 RHBDF1 POGK COX18 MEIS3 FMO2 MAP7D3 PURA NFS1 FLII MAN2B1 WDR54 SIPA1 SWAP70 EXOSC7 BDH2 MTMR10 GABPB1 SUPT7L MRAS SLX4 PGCKA1 RNF130 CEP41 NDUFV1 PGF CENPB KRABD5 PIK3R5 RELA ANLN SNX7 SMTN MSH2 BRWD1 TMX1 CXCR4 NEU3 KMO HECTD2 APLNR STXBP5L FFAR4 MICALL1 SEPTIN8 TMED5 HSPA2 PRCP NEK10 CREBL2 GARNL3 XRN2 CHI3L2 SPIRE1 ZNF540 PLXNB1 STAG1 GJA1 TCERG1 UBE2V2 HEBP2 C5orf34 IFT25 NDUFA10 BEX4 GRTP1 CINP DDIT4L HS6ST2 RANBP1 SZRD1 TARBP1 TRIM5 SMC1A TNFRSF12A EMC9 PFKP GNG12 GSPT1 ARHGEF10L NWD1 EZR TBC1D9B NYNRIN LRRC7 CHST6 PCYT1A LRATD2 XKR8 UBLCP1 DCAF12 NHP2 GRIK1 RAB13 TCF7L1 SUN2 ZNF667 SST MYOF CFAP263 TBL1X TRIM8 KIF13B STAT3 SYNC MAP3K12 MRGPRF LRRC40 ZNF438 BARD1 PDHX TNIP1 GEM SPECC1L IFT140 ARMC3 SEZ6 PDGFRB SUPT6H C18orf32 TRIP10 SOAT1 NFKB1 RPL15 SFRP2 DMXL2 PSPC1 COG1 VIM MTMR3 ARV1 METTL16 CHLSN DUSP6 LSM4 TRAPPC2L ICA1L MOCS1 MAPKAPK2 UNC5B RAB29 RALBP1 NIPAL2 ROBO2 BDH1 HSPB7 PNPLA6 TRIM56 PDZD11 DENND2A PPIH EMP3 HCFC1 ADGRD1 ATR ZBTB7B LRRC8B NRSN2 CHPT1 NDUFB5 IGFBP5 TIMELESS WDR81 LPIN1 VAV3 LTBP1 CASP6 TGFB1 FAM162A POLG CCDC97 OCIAD1 LDLRAD3 ALKBH6 ITFG1 ZWILCH TAPT1 CRK GARIN5A ARSI MARCHF4 MTF1 KLF7 ZNF609 NCKAP5L MDGA1 ADGRA1 CTDSP2 PPM1D DDX23 ZNF317 ST6GALNAC3 RNFT2 CRB2 GNA12 WSCD1 CHCHD6 EGF ARK2C PORCN PCDH18 DNAJC19 ADAM33 SLC7A8 TMSB4X DUSP28 DEK FKTN TATDN3 S100A4 BMP2K SASH1 GOLM1 CARD6 NINJ1 HAP1 CHUK RASSF8 N4BP1 TM7SF2 VSTM4 EIF3K ABCC4 ABTB2 MAP1LC3A DUSP4 DTNA SMIM10L2A B3GALNT1 ODF2L NIT1 CHD4 CREBBP SNX33 HACE1 CCS ABCC12 COPS7A CNKSR3 MAPK7 ZNF395 ZNF143 PTTG1IP RBM24 AP4B1 WDR6 SRSF4 SVOP PNRC1 PLOD2 PADI2 GPER1 KTN1 SLC44A5 CNOT6 ERLEC1 ZBBX ZFP36L2 KIF9 CES4A TMEM223 NCR3LG1 CHST14 ADCY8 SLC22A23 SH2D5 MED12 NUDT2 PHF19 PPP4R3A ZNF646 HVCN1 CMSS1 RANBP3L BMF SLC39A11 TBC1D24 ZNF529 NUDT21 TNC LYRM1 PBX3 FAM174A FBXO16 LARP7 ANKHD1-EIF4EBP3 MARCHF8 COBL DYNC2LI1 GALNT11 ZNF853 TEAD2 LETMD1 CYP4X1 ACTR10 ARSL GLOD4 CGNL1 STAG2 EML6 IMMP2L PPEF1 TCF3 MSR1 FHIP1B MICOS13 FOXN3 EMD AZIN2 KCNJ10 DPYSL3 CD151 MPV17 TLN1 RASL12 PLPPR4 PFN2 PLEC KCNF1 ACTR6 ZNF652 PCDHGA1 LIAS CCDC160 CHP1 DLG5 TK2 ADAT2 PML DDX25 ADCYAP1 RAPGEF1 TSR2 ZRANB3 ITGB1 CAB39L PRKX MAP2K3 CENPO ZNF839 NFKBIA C2CD5 SPP1 GSS C1orf50 MTSS2 ZNF792 MT2A TOP1MT TFDP2 ADRA1A SYNM MATCAP1 RPGRIP1L CALD1 AEN NAV3 DNAJC1 A4GALT PRKG1 VRK1 CPQ AIFM3 GPAT4 DPY19L2 GYPC UNC13C CCDC69 MTCL2 SSBP1 ZNF789 FAT1 TRIM13 PRKD3 CXXC1 SLC25A26 LCA5 ITPKB WEE1 SPCS1 CD99 MLIP KCTD13 POLD1 PLEKHF1 KLF3 OLFM3 ANO6 INPPL1 RELL1 SLC6A12 PGAP6 ZFX ARSG ANGPT2 PXDC1 NIBAN2 ZSCAN2 ZNF706 BCL9L ICA1 IAH1 POLDIP3 SEC22A ADAM11 ARHGEF6 ZDHHC23 ZNF138 FNDC3B AGPAT1 ORC3 MAPK4 FMNL2 PSMB2 CFAP221 LIX1L RHOQ SPHK1 EGLN1 PRKCI UIMC1 AP1S1 PRMT2IP ZNRD2 VASP ELK3 BPHL ATF7IP2 HDAC9 CNOT12 GPR108 SYTL4 GAREM2 DRG1 MMP14 CASC3 SERTAD1 DENND2B FYN NFATC4 MLEC PMS1 CEP83 TIMM17B CLN8 RESF1 DNAJC24 RBM17 EID2B ANKRD45 PTPN13 IRAK1 CAPN2 MAP3K13 HDIP1 ITGB5 RUFY1 CLEC5A MYBPC1 MECR PAAF1 PELI2 DAXX SLC4A2 SUB1 SLC6A9 LCAT HMG20B ZNF217 PPP1R2 LRP2BP CSK PRELP PATL1 NDUFA5 EMC4 TBC1D9 TDRKH ARHGAP35 YES1 NEDD4 STXBP6 ZCCHC14 IPO8 SLC26A4 SAMD4A TMEM14B MGAT2 STARD7 PDE5A SPON2 AEBP1 SETD1A UNC79 CSRP1 TCEAL4 RBM38 NFATC2 ENDOV VEZF1 DENND11 TSPAN7 KLHL35 TUBG2 ZNF215 UPP1 ADAMTS2 SPG21 BACE2 DOCK6 MYH9 ITGA10 PLCG1 PLXDC2 SPATA2L ZFHX3 SLC4A11 PLXNB2 POLA1 PLPPR5 GIGYF2 LAMC1 DDAH2 SMIM17 SKI ZNF618 RFFL ASXL2 PPDPF GDAP1 DSE HBP1 SCRIB GCC1 SP1 GPALPP1 ZSCAN1 PTPN21 VAT1 PLPP1 IRAK2 ZHX3 A2ML1 CD44 SMIM10L2B SDHAF4 TNS1 PDPN GPHN TAF1D DRAM1 NUPR1 KEAP1 MICU3 PDE4DIP HMBOX1 INTS12 ETV4 CSTF3 ORC6 RNF216 SCAMP2 PPIP5K2 SPRED3 RABGEF1 AMN1 ARL6IP6 PLCE1 NUP98 SAP30L ITGA11 HNRNPF GPR3 MRPS25 ECE1 GSTA4 SRRT SEPHS1 BRD10 FBXO2 VGLL4 SGK1 USP47 ATP11C SIDT1 ZCCHC12 SETD2 LYRM7 TASP1 CDH9 DLC1 SFT2D2 AKAP19 TRIM45 TRIP6 LIN7B WFS1 DUSP16 SIGLEC1 RRAD LPP CRTAP GYG2 RAB9A VWC2 ASXL1 ADAM12 BBOF1 ANKS1B SCOC GNG4 RCC2 PIRT NFIC SHKBP1 PLIN3 ZNF875 SLC25A40 MAML2 AGBL1 WWC3 CTCF WBP1L ZNF592 LRRC73 KCNE4 CMTM3 RUFY2 TBC1D1 FAM89A PLEKHM1 FOXJ1 RDH10 SALL2 S1PR3 PFKFB3 ZBTB40 ACADSB MXI1 FBXO8 ASPHD1 B9D1 DZANK1 DTX1 PARD3B NBPF10 JADE3 ALDH5A1 TMEM184B SLC38A2 RUSF1 KANK2 RAF1 LSM5 VGF SLC25A18 GFAP VEZT PAK4 TBC1D5 KLHL6 CYB561A3 BEX2 SMYD5 PHEX SSC5D GTPBP10 QDPR NCOA1 TFIP11 C17orf58 NDE1 SMAD4 FOXRED1 AIG1 ILK MID1IP1 YPEL4 EGR4 PREX1 TRIM9 PCSK1 FANCC HIGD1B ARHGAP42 SEC14L1 UNC119B ANKRD42 WWTR1 CHST3 PIM2 SORCS3 RNF170 LRTM2 ZC3H18 BDNF DHRS11 G3BP1 DNAJC18 ARAP1 PHYHD1 LTBP2 KCTD21 ZNFX1 DYNLT3 KLHDC9 PRMT8 CAPRIN2 CCDC149 MITF SLC25A30
Column: NIHMS1877580-supplement-2.xlsx-genes_represented-MARCH3
Caption: vascular function, cancers, and components of the extracellular matrix (full results are reported in **Table S2**)

Paper: PMC10039465 (part 2 of 2)
